Source: Rummagene, which extracts columns of genes from supplementary tables. Genes are given as human symbols even where the study used another organism, and not in the table's order.

Genes (925): IRAG2, PTK2B, C1orf56, RNFT2, ACE, MEOX2, FAM107B, STEAP2, DEPP1, GRK5, DLL4, DUSP6, NOX4, HTN3, TRIM74, ABCA1, LPCAT1, SLC6A6, PLEKHA2, MXD3, IRAG1, INSR, FLRT2, AXIN2, GPR150, EDNRB, GRIN2C, ZNF577, PPP1R13L, MMACHC, METAP1D, B3GNT4, SYT2, KLF7, MIB2, PER3, ARMCX5-GPRASP2, SCN3A, DARS1, PLPP6, JAG1, MTUS1, SLC25A36, SLC16A6, CDK19, CXCL2, ST3GAL6, PMS2, AMH, KBTBD8, BNC2, APLF, RNMT, UFSP1, TCHH, HSPA6, AP1S3, NRN1, PPP1R9A, MESP1, VLDLR, MUTYH, IRF2BPL, PLOD2, NRIP3, NUTM2G, ORAI3, P4HA2, MYH7B, ANXA9, NHLRC1, PRDM10, S100A10, B3GNT9, NOG, HILPDA, HPCAL1, ADRB1, SCNN1B, PTGR2, LRRC70, RNF24, CXCR4, CCDC17, ANKZF1, NR5A2, ADAMTS9, ZNF561, FAM219A, NEK10, CCDC85C, QRICH2, PNMA2, SHB, ZSCAN31, KDM4B, ZFAND2A, ITPKB, TIMP3, DDX28, CDHR5, CPNE7, ARHGEF16, B3GNT7, ABCG1, RPA4, SLC16A9, PRSS53, CHST15, FN1, EPOR, GIPC2, GPR153, APOL4, SPINT1, OLFM1, MCUB, LIMCH1, GRID1, CORO2B, ARHGEF28, GIMAP5, TNFRSF14, IQGAP2, PCDHGB3, CPM, PAG1, YPEL1, MAST1, GALNT18, PLIN2, PPAN, QNG1, MSS51, RND1, NCOR2, FBLN7, FREM3, DIPK2A, DNAJC5G, TMEM170B, TGM1, SLC15A4, THSD1, NPR1, RAPGEFL1, ART4, MYOM1, PDK1, ACTRT3, MPI, GYS1, ZNF334, CHST2, ARFGEF3, MAPT, KCTD8, EPB41L3, CDH5, SLX4IP, CCRL2, SUSD2, KIAA0586, MRAP2, TNFRSF10B, ARHGAP22, TMT1A, PSPH, FLT4, RHPN2, ZNF585A, FAM110D, TRO, RASA4, LHX6, PIK3R3, ARMCX2, EEF1A2, THEM4, LOX, MAGI1, HSD17B2, RAB3IL1, TLE1, SEMA3D, REPS2, TMEM154, F2RL2, H1-0, TRIM73, MTSS1, ZNF654, SCD, CTDSP1, USP51, RDH13, EGFR, PRKCA, CALHM5, LOC400499, JPH2, DTNA, AK1, DUSP1, DDB2, UGCG, LRRC55, UQCR11, ANKRD30B, PYCR3, CLDN1, CTRB2, CXADR, TNFRSF10D, PDK4, FGF2, METTL18, BAG2, PDK3, MAF, DYNC2I1, PFKL, TRIM14, ADAM12, SAP30, SCAMP5, THAP6, AKAP12, NCR3LG1, TNFSF10, CCDC68, SH2B2, PCDHGA5, TUBB3, RNF19A, EGLN3, IER2, KCNC3, SLC25A35, TATDN3, HK1, LDHA, BNIP3L, MAP3K5, SH3TC2, HOMER1, MMP16, ELAC1, ZMAT1, CPXM1, SFXN1, PCDHGA2, TCP11L2, ITGA9, RNF125, DENND2B, LRRC4B, SEMA3G, EHD3, CYP1A1, B4GALNT4, ADSS1, PCDHGA7, BMX, YEATS2, SIPA1L3, PTGS1, PER1, NCKIPSD, TXLNB, PPFIA4, PAQR4, PRUNE2, MPZL3, RORA, CCDC154, BNIPL, SLC6A9, SLC4A2, ZNF572, AKAP3, TMEM45A, CLMN, SPIN2B, ZBTB1, SPATA31H1, IZUMO4, WDR35, TTYH1, SIK1, INPP5D, CLEC2B, PHF21A, ZP1, SNRK, SLFN5, SLC8A3, CARHSP1, EEF2KMT, TLR3, IRF2BP2, CERS1, MAFF, ARHGEF9, BACH1, ATL1, EFNA1, NLRP12, BHLHE40, HENMT1, SHOC1, FAM20C, LRRCC1, AZIN2, EGLN1, PFKFB2, SESN2, NRIP1, SACK1E, SLC16A13, SMG6, SIPA1L2, NUPR1, CHSY3, NAPEPLD, EHHADH, PFKFB3, HSF4, NXPH3, GSPT2, PYGL, CFAP251, TCIM, ATXN1, OSMR, TP53I11, CCDC78, ZBED3, NRROS, POLR1B, ZBTB16, DDX60L, GASK1B, IL1R1, TCEA2, CTSW, FBXO4, CFAP410, KCNJ15, PITPNB, INSIG1, ASF1A, SNPH, GAB3, BMP2, TRIM66, GLCE, TBC1D9B, CSRNP1, SLC20A1, SLC12A8, BRICD5, RAG1, C2orf92, LRRC32, TMIE, NAP1L5, C20orf204, CA2, JCAD, SLC7A7, MARS2, ERGIC1, ADAM32, PLAGL1, ST6GALNAC6, SLC25A37, ASNS, C8orf58, CREB5, SARAF, CAV1, KIAA1217, ZNF518A, CDKN2B, APOL6, KSR2, ZKSCAN7, MAP10, OAS2, ZNF711, CDC25B, ZNF662, SLC22A23, MIMS1, RNF208, AGAP1, DOC2B, LEPROTL1, RLF, TRIB2, RASSF2, KDR, SLC1A1, DOK3, PREP, PYCARD, CPEB4, SETDB2, WSCD1, RAPGEF5, HIC1, NPHP4, FAM117B, HOXD9, RRS1, ARL4C, CFAP263, GOLGA8M, NIBAN1, LIMA1, C5orf46, NUDT12, TNFRSF11B, WDR5B, IKBIP, ZNF10, NFKBIZ, DYNC2H1, ALDOA, MOB3A, RASSF9, BAIAP2, ZNF462, GSDMB, TPI1, SBK3, INKA2, PTPRCAP, RDH10, IRF6, POFUT4, THAP8, LCP1, KANK3, GABRP, SLCO4A1, ALPK1, TDRKH, CD22, SLCO2B1, EBF1, RHOBTB1, PGK1, GPCPD1, CASP12, SERPINH1, PTPRF, PNRC1, HS3ST1, NALF1, ENO1, GLTPD2, HK2, GATA3, PRXL2B, SLC6A8, ARMCX5, HES1, N4BP3, MAFK, SPRYD4, MTMR12, ALKBH5, RHD, CRYBG1, HOXA1, CNKSR3, CIDEA, CFAP53, RAPSN, CASKIN1, NLRC5, IFI35, PFKFB4, CC2D2A, ATOH8, RASSF4, IMP3, ABLIM2, SERPINE1, ZNF546, MSANTD1, IRAK3, AP4S1, SLC35D4, HIVEP2, SNCB, LRIF1, ANKRD55, SNAPC5, ARG2, GULP1, SH3GL1, GOLGA6L9, CEP41, C2CD4A, PDE2A, PPP1R16B, DNAJA4, ISG20, HSPA4L, NAP1L2, ASAH2B, ZNF558, CH25H, LPAR6, PXN, KLF3, PTPRB, GPR146, CSPG4, ACKR3, DNAJB4, ZNF793, SLC43A2, FZD9, VEGFB, GPR160, MSC, RPS6KL1, TMEM184A, MAPK7, SLC20A2, ZNF610, MPP4, ATF7IP, GPI, PPARG, NARF, ENOX1, SLC9A3, DRP2, SNAI2, TPM1, PNMA8A, PLCL1, EID2B, MT2A, MICALL2, SNTA1, MGAT5, NFATC4, DSCC1, UBAP1L, RHOBTB3, DPYSL4, RAB17, GNA14, C1QTNF6, NAALAD2, MXRA7, MLLT3, LRRC8B, GAPDH, ADAMTS18, LRRC8D, PKM, TFRC, ZNF391, PPP1R3E, CPOX, ERO1A, ENKUR, ZDHHC11, TBC1D30, TRAF1, FMO4, DNAJC30, LDB2, ETS1, C2CD4B, PIGC, ARL10, KIT, LY6K, KDM3A, DDR2, DCAF4L1, ZNF860, NUAK1, FRAS1, SLC23A1, GARIN1A, SFXN2, CFAP44, RRAGD, BCAN, SLC7A8, NCAM1, THRB, CMIP, SEC61G, STEAP1, NLGN2, ZNF594, MNMIP1, CX3CL1, SEC14L2, SPNS2, SLC52A1, LNPK, SGIP1, SLC60A1, GBP1, SHANK3, PPP1R3G, ATP6V1E2, SELE, HEY1, KIAA1549L, FMNL2, H2BC5, GJA4, ENTREP1, ZNF653, OBSL1, COQ3, ZNF641, IGF1, ADORA2A, PLAU, CFAP96, PDLIM2, INHBB, PCDH9, SSTR5, CEP112, LZTS2, SPTBN5, ITGB7, NR2F1, PLEK2, NKAPL, GABRR2, ESYT2, ANO2, LACC1, GALNT15, ARLN, P2RY11, MAP2K1, DPY19L3, IFITM10, APOLD1, FAM168A, RAB3A, PLOD1, NFATC2, KCTD16, GTSE1, MSTO1, ERFE, NAV1, SLC36A1, CLDN3, RBM33, FLT1, RAB3D, PIGM, FOXF1, RASSF7, NPAS1, CAND2, ID1, B3GALNT1, IMPG2, ZFP69B, DDO, HMCN1, ANKRD37, INSYN2B, PCDHB13, KITLG, HPDL, PODXL, ZNF114, RASD1, CTRB1, GBA2, TIGD2, FER1L6, CERKL, DTX4, GOLGA8B, HOXD1, FMN1, VEGFA, RGCC, C1orf74, MROH6, RHBDL1, INSIG2, JUNB, BNIP3, CTPS1, SLIT2, COA7, KRT80, PCDHB7, WNT9A, CACNG6, RAB20, SLC18B1, CSPG5, SYNPO, SLC2A3, PLAAT3, CRYBB3, NDNF, KAZN, DNAJB1, C6orf141, JMJD4, NAP1L3, STYK1, LOXL2, PCK2, NALF2, SNX33, CCSAP, CABP4, KCTD12, BHLHE41, CYGB, P2RY2, PLA2G4A, HPS5, KCND1, ANK2, USP44, ZC3H11B, TMEM74B, YTHDC2, NEDD9, CTSK, SLC2A1, ZNF397, PRKD1, HGFAC, SEMA4B, SLC45A4, NPIPA7, NDRG1, BMF, CHRNE, NFIB, WBP2NL, C14orf93, EFNA3, LRRC38, PINX1, CMPK2, PTGS2, EMILIN2, TRPC6, NOS3, DPYSL2, COL27A1, DDIT4, MYO1B, IL7R, ATPSCKMT, CCDC122, TMEM240, PNPO, SENP8, DTD2, KRTCAP3, ANKRD36B, NREP, UNC80, TSPYL4, PLAT, TMEM200A, BCAR1, PCDHGA6, GNRH1, ANGPTL4, GPR155, GRM1, RNF32, C17orf107, BMP4, LFNG, MEIS1, HDHD5, ADM2, MAP6D1, SPAG4, WSB1, ZFP37, ARRDC3, NYAP1, GRB10, GLB1L, ALDOC, DCBLD2, NOL6, ELOVL6, ENO2, CDKN2D, STC2, SPATA6L, NOCT, ASIC3, IL1A, ZNF292, DNHD1, ABHD16B, KAT6B, APLN, STC1, P4HA1, SLC1A4, PGAM1, RASGRF1, DDIAS, U2AF1L4, ATP13A3, ID3, HOXA9, ZNF704, TCF7L1, ACRBP, GTF2H3, ZDBF2, BEX2, FUT1, ZIK1, METRNL, SLC16A3, ANG, AK4, SLC7A11, PDE4C, XG, NUDT4, DNAJC6, PIK3CD, MXI1, POF1B, SLC30A3, KLF12, CSF3, TRIM45, CCL2, CCNY, CHMP4C, PFKP, HIF3A, MYO1F, TMOD1, SYT1, ZCCHC2, RFPL4A, TACSTD2, FAM162A, TMCC1, BDH1, ADM, TNFRSF11A, TIMM23B, CDK20, CSNK2A3, TCAF2, MEGF6, SLC40A1, TNIP1, ADAM19, RNF112, MAMDC4, CCNG2, SKIL, PGM1, CHAC1, CDKN1C, SLC35B4, GGACT, DHRS13, TMEM86A, GOLGA8A, COL5A1, RNFT1, SLC9A9, PLEKHA8, LRRC4, DOK7, SMIM10L2A, ZSCAN12, KALRN, CGNL1, KCNN2, ZNF395, LPAR2, TNS1, ZNF300, BATF2, MR1, PGAM4, ZFYVE19, ZNF135, CDC42EP5, SPAAR, RUNX1, ZNF747, CCL28, LYG1, SGK3, IDNK, MARK1, ESM1, GOT1, PRKAA2, DUOX1
Column: pwac062_suppl_supplementary_table_s5.xlsx-Quercetin_vs_Vehicle-Unnamed_1
Caption: in the HIF-1 signaling pathway, blood vessel development, and regulation of angiogenesis (Fig. 5C–E; **Table S5**)  Click here for additional data file

Paper: PMC10246722 (part 3 of 3)
